Source: Rummagene, which extracts columns of genes from supplementary tables. Genes are given as human symbols even where the study used another organism, and not in the table's order.

Genes (100): CASP3, CDC42, SRC, NTRK1, PAG1, ESR1, MAPK14, VAV1, CDKN1B, TP53, RHOA, SOCS1, IKBKB, JAK1, UBB, JAK2, HSP90AA1, TNFRSF1A, PAK1, PTPRC, STAT3, AR, MDM2, HRAS, RPS6KB1, BRCA1, RB1, JUP, PTPN1, CDH1, MAPK1, CSNK2A1, RELA, PDPK1, PIK3R1, MDM4, EP300, JUN, BRCA2, STAT5A, YWHAZ, PTPN11, AKT1, RAF1, SOCS3, IRS1, PRKCD, MEF2D, LYN, PTPN6, GAB2, MAPK8, RIPK2, YWHAE, PCNA, CDK1, CTNNB1, ABL1, INSR, MAPT, PXN, TSC2, PLCG1, MAPK3, RAC1, CAV1, NR3C1, MAP3K3, STAT1, SHC1, RASA1, CEBPB, HDAC1, GSK3B, CDK2, SMAD2, EGFR, TGFBR1, CDKN1A, CRK, SYK, PTK2, PTK2B, LCK, CBL, GRB2, MCL1, YWHAQ, NCK1, CREBBP, PRKDC, NOTCH2, COPS5, BCL2, SP1, IGF1R, SMAD3, MYC, FYN, PRKCZ
Column: Table_2.XLS-Sheet1-A_list_of_top_100_candidate-driver_genes_of_four_datasets
Caption: BRCA dataset, 48 genes overlapped with CGC for the top 100 candidate driver genes (**Supplementary Table 2**)  A list of top 100 candidate-driver genes of four datasets  Click here for additional data file

Genes (100): MAPK1, CTNNB1, CDKN1B, STAT5A, PTPN1, UBB, SMAD2, RAF1, PLCG1, STAT1, LYN, DAB2, HRAS, PRKCD, AKT1, CRK, CDC42, CDH1, CBL, IRS1, CHUK, NOTCH1, IGF1R, GRIN2B, PTK2, PTK2B, MYC, SP1, EP300, RB1, CASP8, MCM3, CDK2, SRC, EPOR, CDKN1A, CDK4, MAPK14, ATM, SOCS1, ESR1, PIK3R1, NFKB1, PTPN6, PXN, MAPK8, MAP3K5, ITGB1, NFKBIA, MCM7, CDK1, CASP3, RELA, MCM2, TGFBR1, JUP, MAPK3, PDGFRB, IRS2, KIT, HSP90AA1, RAC1, ABL1, STAT3, MDM2, TJP1, BCL2, BCL2L1, GRB2, PCNA, KDR, SHC1, RASA1, JAK3, CHEK2, AR, CREBBP, CLDN1, PIK3R2, LCK, CUL1, FYN, BRCA1, CCNB1, PTPN11, GAB2, TP53, IKBKB, JAK2, GHR, EGFR, SMARCA4, VAV1, FHL2, SMAD3, STAT5B, GRIN2A, JAK1, PARD3, BRCA2
Column: Table_2.XLS-Sheet1-Unnamed_1

Genes (100): INSR, CCR5, RB1, CDC42, GRB2, PDGFRB, PTK2, SP1, CAV1, PRKCD, CDK1, EP300, LCP2, PCNA, VAV1, CBL, MYC, MAPK14, TP53, BCL2L1, MAPK1, RAF1, FYN, LCK, CD44, STAT3, NFKB1, HRAS, EZR, CDC25A, ATM, RASA1, FN1, VTN, UBB, RHOA, BTK, NOTCH1, STAT5B, MAPK8, HSP90AA1, CSNK2A1, FANCD2, STAT5A, AKT1, PTPN6, CREBBP, NR3C1, PTPRC, HDAC3, SNCA, PAK1, CASP3, CRK, JUN, YWHAZ, RAC1, SMAD3, MDM2, JAK2, RACK1, BCL2, PIK3R1, PRKCA, LYN, MAPK3, STAT1, SMAD2, YWHAQ, KIT, TJP1, IRAK2, CDC25C, SKP1, PXN, HDAC1, ESR1, PRKCZ, PLCG1, CDK2, TGFBR1, SHC1, TRAF6, PTPN11, JAK1, KDR, EGFR, CRKL, AR, GSK3B, SRC, RELA, BRCA1, CASP8, IRS1, PTK2B, SYK, CDKN1A, ABL1, CTNNB1
Column: Table_2.XLS-Sheet1-Unnamed_2

Genes (100): PIK3R1, PRKCZ, IL6ST, ESR1, CASP9, CBL, NOTCH1, PIK3R2, STAT3, PAK1, PRKCD, LYN, NR3C1, PCNA, BCL2, PRKCA, RB1, MYC, PXN, RAF1, PTPN11, CDKN1A, LCK, RHOA, JAK1, NFKB1, TRAF6, KIT, EGFR, TP53, PTK2B, SP1, EP300, PTPN1, AR, CDC42, MAPK1, SYK, CDK4, MAPK3, TGFBR1, CRK, CTNNB1, SMAD3, IRS1, BAD, BRAF, BTK, STAT5B, CDK1, JAK2, SRC, AKT1, STAT1, ABL1, YWHAE, PLCG1, VAV1, HSP90AA1, CSNK2A1, CASP7, DCN, INSR, KRT18, MAP3K5, RAC1, MAPK14, BCL2L1, CRKL, BRCA1, FN1, IGF1R, PTPRC, ITGB3, RASA1, CREBBP, DOK1, CHUK, CASP3, SMAD2, FYN, TJP1, STAT5A, PTK2, PTPN6, CDK2, MAPK8, SHC1, HRAS, RELA, CAV1, CASP8, JUP, CEBPB, FHL2, YWHAQ, GRB2, CHEK2, PML, UBB
Column: Table_2.XLS-Sheet1-Unnamed_3

Paper: PMC7933651
